Paper: PMC9426408
Gene lists read by software from the paper's tables and supplementary files (Rummagene). Names were converted to human gene symbols, whatever the organism studied; row order is not kept.

Column: HEP4-6-2322-s004.docx-3-Target_Gene
Caption: considered to be statistically significant. Additional information can be found in the section of **Supporting Materials and Methods**  Supplementary Material  Click here for additional data file
Genes (6): AFP, CD163, CD34, CD68, MRC1, SOX9
